Paper: PMC9357191 (part 7 of 28)
Source: Rummagene, which extracts columns of genes from supplementary tables. Genes are given as human symbols even where the study used another organism, and not in the table's order.

Column: cir-22-0040_supplementary_tables_s1-s7_suppst1-7.xlsx-Supplementary_Table_S3-Unnamed_45
Caption: Click here for additional data file
Genes (529): TMEM184A, TXNRD1, ZC3HAV1L, STAP1, NUDT6, SAFB, CCL17, IL7R, MRPS15, SLC39A10, BTK, TBX4, LRIG2, ENTREP3, CD14, OGA, PROCR, MED14, DBI, SELENOP, CFAP97, RPS26, ZBED6, SNRPD3, NKG7, ACSL3, SLC25A46, ACACA, ITGB1, KDM6B, EDEM2, AATF, PTPN9, CCNI, PPFIA4, CD55, NEK9, PAG1, KLF11, BBS9, CASK, LMF2, EME1, ECHDC1, UBE3A, RDX, KLRK1, DDX60, CD72, ALG9, ARHGAP11A, FKBP5, PHRF1, HEBP1, SDF4, NLGN3, ZBP1, GK5, GDPD5, RAB3IP, CEP250, CENPV, TAF2, CENPI, P2RY14, ZFPM1, GNLY, TCEA1, F2R, GZMM, TP53, PRPF31, GZMA, ATP9A, CARS1, SOX3, CST9, GAMT, MRAP, HSD17B12, AFF4, RAPH1, ZMYM2, MIEN1, PSMB10, TAS2R4, RRAS2, MEF2A, CYTH3, EXTL1, TCF7, TEX9, APH1B, CD2, ZZEF1, CRHBP, HOXB13, FRAT2, NNT, CADM3, BLK, RSU1, GGH, CNRIP1, ZBTB2, OAF, TUBGCP2, STUB1, CHURC1, NCBP1, NOP9, KIF22, MCOLN2, MRPL2, PPT1, LTA, ACKR5, TFEB, SEC24D, NCAPD2, BOD1L1, PTGER2, HDAC11, PACS1, CD81, MTRR, CMTR1, TNIP2, METTL25B, IGHMBP2, MON2, GZMB, NEBL, TAPBP, CITED2, C16orf46, METTL2B, CEP170, EXPH5, ANKMY2, POP1, TAP1, PHKA2, BEND4, ZNF830, CSF1, IRF2, GOLPH3, GTF2H5, UBR2, FBLN1, CYP2F1, ABCE1, BTG1, PLOD1, MELK, CC2D1B, PTPRC, DEDD2, DDHD1, PSME2, MAP3K14, LDLRAD3, MED10, SGK1, AURKB, BCL2A1, METRNL, ARHGEF6, C5AR1, PHF21A, RPIA, HLA-DMB, GABRB2, IRF8, CD84, HERC5, PAX1, SDC1, TLR1, IL7, PPP2R3A, SLC17A1, TP53I11, EDARADD, GEM, APP, EIF4E2, MAMDC2, TDRKH, TTC33, YTHDF2, SRD5A3, NAGK, ZNF556, CCND3, RNASET2, STIMATE, BCL6, HECTD1, CBX7, ARSK, UBE2H, ATG9B, KCNJ2, GCSAM, RDH10, NQO1, ACTB, LIPG, ATP6V1E1, RNF213, ACOXL, CABLES1, BZW2, IKZF3, EVA1B, IL21R, STAM2, CD247, COLGALT1, NDST1, TRAPPC1, CD5, LBP, ATP8A1, SIAH1, TIA1, TLL2, NFE2L1, MDN1, CRIP2, FABP5, DRC9, ACOT8, C1orf35, ARL4A, LDHB, SAMD8, KNTC1, WFIKKN2, IDNK, TIMM9, PTGES2, CLCN3, PCBP2, FRAT1, TMEM41A, IL18RAP, KCNMA1, N4BP2, TERF2, RABGGTB, SCYL3, ARL11, TPRN, PRELID1, TIAM1, RPL27, CNR2, ZDHHC13, DLG5, RNF149, OLFML1, RIGI, MAD2L1, BMP5, LENG8, CDC5L, MYB, NAV2, TUBA4A, HSD17B10, DUSP2, STAG1, SRGN, VSX2, ANAPC16, TBC1D16, BEND5, GRIN2D, MRPL51, AP1G1, SERPINA1, FGB, CXCL13, FRRS1, SLC15A4, HAND2, COQ3, MTSS1, RPS5, SLC49A4, TP53INP1, POLR1A, SSUH2, OTUD4, BTBD10, RUNX3, DUSP4, GPR65, ZNF394, LAIR1, BOLA1, MSMO1, PCDHB7, CCDC71, HLA-A, CD8A, VAC14, MCM3, ATP5IF1, STAT2, LCN12, RPL11, MXD4, CKAP5, PMP22, CXADR, TMEM91, USP25, INPP5A, CCR7, PTPN14, SLC25A24, NAA40, SETDB2, ARID3B, TBL1XR1, PTPRG, INPP5K, HOXA4, RAB32, NPHS1, TREM1, IL2RA, PRXL2C, ROR2, CDC14A, DAZAP1, SIPA1, DEFB114, RANBP1, NR1D2, PON2, SHCBP1, ZNF358, SFI1, DCPS, RPH3AL, PFN1, CGAS, FAM241A, PCIF1, LRIG1, SKIL, PCK2, NOAZFP, KIF11, FHIP2B, IL20RB, CFAP47, AQP9, TXNRD3, NDUFA7, PSMB9, MKI67, CCL5, METTL23, CKS1B, TRAPPC2, LETM2, SLC20A1, CHD7, ATAD1, BIRC2, MGST2, ARHGEF40, PRDX2, CD4, FBH1, MLYCD, STK24, PLK1, PTTG1IP, SUMO3, CCDC14, SUMF1, CSRP1, SLC33A1, ASF1A, QPCT, CDC42SE1, USF3, AKR1B1, PXDC1, XKRX, SPCS1, RANBP10, BCL9, ITGB7, CTNS, CCDC171, VSIG10, PPA1, CTLA4, CSNK2A2, FOXP1, DENND5A, MNS1, MAPK11, CPSF7, OAS3, PREPL, SMC4, ANKRD44, PTPRCAP, RAD50, CCDC86, PRG3, TOR3A, CANX, NDFIP1, TEX10, CD1B, GRSF1, FOXJ2, REN, ZSWIM5, NFIL3, CLIC5, IGF1R, TMOD3, PMP2, UBL7, BIRC5, RRH, IL10RA, TMEM154, POU2AF1, G0S2, SAMTOR, SLC45A4, GTF2IRD2, TNFRSF9, C1S, TCF20, CTSB, MYBL1, STX4, EVL, SH3BP1, POLR3E, LINGO1, NEK2, TRIM26, TERF1, C3, DSG3, SLAMF8, PARP14, YWHAH, LYSMD2, PIBF1, CALCOCO1, HMGB2, ARHGAP18, HCFC1R1, DYNLT5, ARHGAP5, PTPN12, VAT1, TNIK, MAF, HLA-B, COG5, CRCT1, ATXN2L, TRAF1, MAL, CKM, DTD2, MTM1, RPAP2, TRAT1, CD96, ZDHHC14, CCDC184, TNFAIP2, CHST15, MAN2A1, LSM14B, WDR46, EPCAM, KDM1A, PSRC1, EPS15, INTS15, PBXIP1, SLC75A1, APAF1, NBN, FAM91A1, FCRL1, NAMPT, AGBL3, CTNNA1, LGALS3BP, SIVA1, FKBP1A, PLA2G15, AKR1E2, LGALS3, CCT2, SLC26A7, ACAP2, HCK, CENPL, DPYD, PARP9, SNAPC3, SELENOT, TRA2B, LIG1, IFIT1, COX19, USP34, TSEN2, STK10

Column: cir-22-0040_supplementary_tables_s1-s7_suppst1-7.xlsx-Supplementary_Table_S3-Unnamed_46
Caption: Click here for additional data file
Genes (530): SLC16A7, ALDOC, DTNA, SOD2, EPHA4, MSTN, MAP4K3, FCRLB, BANP, RBM44, TMEM176B, DDX52, ALG12, ENTPD1, RALGAPA2, FCGR2B, ACP3, RALGPS2, C4orf46, RALY, RBM4B, OR52N4, RAD54B, ING4, TTC38, NMNAT1, PDIA3, STAT5B, PKIA, SLC20A1, PHC1, CD79B, ZNRF1, DOK2, RGS1, ST8SIA1, SLC7A7, MC4R, LGALSL, C11orf24, PKHD1L1, IL16, MAD2L1, ASRGL1, FCER2, LY96, SPTB, SLC39A14, SYK, FASTK, GANC, BACH2, MNS1, BCAR3, MXD3, TET1, ZNF395, SLC37A4, VAMP5, PTPRE, DPH7, SLAMF6, HOMER2, IGF1R, B3GALT2, DCTPP1, SLC25A38, CENPK, LITAF, TENT5A, UBASH3A, SRP19, PUM3, KTN1, UBL5, ICE1, MICU3, PLAAT3, EIF4A3, ITSN1, UBL3, IFI30, IL27RA, EPS8L1, SENP8, CEP57L1, AHI1, HERC1, F2R, SIRT2, LGALS3, PAWR, ASAH1, C2CD2, PPP1R2, B3GALT4, LIPT1, ANP32B, ABCA1, POP5, SRP68, METAP1, LGALS3BP, BIRC5, LTBP4, AKIP1, YAF2, SRGN, ORMDL2, PTGER2, SELENBP1, GLG1, BLMH, GUCY1B1, NTS, WWC1, RBM38, CIMIP5, PDX1, SLFN12, PTPN6, UACA, SPIB, MITF, SMAGP, SLFN13, PANK4, BICC1, DDAH1, H2AC25, TDP2, FGD3, RNF115, COX17, RHOG, RABEPK, NHSL3, HRC, IFIT1, GK, PAOX, NLRP14, TSPAN5, PI4K2A, LGMN, TNFRSF4, NUSAP1, PROP1, CEACAM21, UROS, SERPINF1, ANXA2, NANP, THOP1, LY86, SEC13, ALYREF, POLD4, NUP50, NDUFAF4, DENND2D, ETS2, ACKR3, RGS10, TM4SF5, PTPA, NAPB, VIPR1, SERPINB5, LYRM1, DLG3, TIGAR, STMN1, TOX, SETD4, RNF144A, HMGN2, GPAA1, CRX, FECH, LARP1, SUB1, SMU1, VAMP3, TCF20, HEMGN, SCARB2, KPNA1, LRRC40, TMX3, BEND4, DUSP29, KLHDC2, DUSP16, PLAC8, AKAP1, NID2, FNTA, WASF1, PARP8, TBP, SNX2, ATP4B, ATXN7L3B, SFMBT2, ZNF215, RPS6KA5, TMEM106C, CYBB, CHLSN, ACSBG1, CALHM6, TK1, PNPLA6, PAICS, KCTD14, LYSMD4, JMJD6, ARAP3, DHFR, CRIP1, PIKFYVE, YES1, MPP1, BAIAP3, DNAJB6, CKS2, COL4A1, ALG5, KLHL15, DYNLT1, NRP2, BHLHE40, TUBA1A, BPHL, MIS18A, CDCP1, CACYBP, CHAMP1, EAF1, CIITA, DYRK2, MRPS14, TMEM266, ETV5, TBR1, CHPT1, SOX4, DNAJC17, LENG9, ZNF335, RNF125, SLC37A3, MT3, NUDCD1, FGF13, TPST1, BATF3, FMN1, RFLNB, CA8, IL18, NPC2, TEN1, PDE4DIP, GPD2, BLOC1S1, MEGF9, SMC2, PSMB3, SLC34A1, STK32B, RBM43, CTSD, C2orf76, MRPL42, RHOH, NCBP2, BOLA3, ANLN, ERN1, TYROBP, SETD6, ROGDI, ALPI, TXNIP, AXIN1, PEPD, ZNF124, LYSMD1, POU2F1, SCN11A, CYFIP1, TOMM7, SPINK5, PRKCZ, GALNT4, CFP, CAMK2D, RUSC2, MRTO4, CSNK1G3, MACROH2A1, SPTBN1, PLEKHF2, IGIP, NOL10, STXBP2, NDUFA5, EIF4EBP2, STIP1, MAP7, RIN2, MFN1, CRYGS, KIF1C, LRRC8D, BRD7, BMAL1, DNMT3B, B2M, RPL30, SLC24A4, SLC16A6, TCEAL8, ALDH1A3, SPPL2B, ACOT8, TDRD7, PKD1, MARCKSL1, KLHL2, PACC1, GTF3C6, VWF, IGFBP4, OAS1, EIF1, CYP4F12, TRERF1, SLC16A2, KIF21B, BMPR1A, FDPS, DYDC1, MATK, HAUS1, NHS, ARHGAP19, RAB5B, PSME1, NEK6, SPAG8, ARRDC2, COPE, RAMAC, ADI1, NOP10, PLA1A, FOXN2, KIR3DL1, IFITM10, LPCAT2, CPSF7, KIF20B, PIGU, FANCB, GFUS, SYT12, ZNF354A, JUND, SLX9, ETFB, HERC3, RASA4, ST7, RHEBL1, KCNJ11, ZBTB39, RERE, FCER1G, SEMA4A, ST18, ZKSCAN7, TK2, TOP2A, CHMP1B, MICAL2, MLX, TREM1, SLC16A1, LDLRAP1, ANKRD10, BEND5, SELL, RAP1A, SORCS2, ANKRD54, CEP104, TGM2, CD93, KLHL34, GSTK1, TIMP3, SLC1A2, ZCCHC18, LIG3, STARD4, HLA-DQA1, TNP2, BTC, COL22A1, THAP4, DOCK5, FUBP1, DDIT3, DNAJC9, DOCK9, ITIH5, ADAMTSL4, ZHX1, GAD1, KCNF1, STK17B, IRAK2, CD55, TNC, SPC25, YIF1A, ITM2A, LRCH3, RAB40B, GALNT10, AQP9, MT1E, SLC17A7, DNM2, RGS3, CYSLTR2, NEXMIF, SGMS1, FN1, STAB1, MYL6, SMYD3, HEMK2, ZAR1, ABLIM1, ENO2, RNF138, IRF7, ZNF318, AFF3, CEP20, ASCL2, DUSP22, FIBP, DNAH2, DENND4A, MAP3K5, NFE2, ATP6V0D2, GUCY2D, LINS1, VIM, KDELR3, TMX1, PSD, LPIN1, SRP9, ATG2B, GGNBP2, TPRG1, CTSC, SOD1, HSPA1B, ITPRID2, IL3RA, SS18L2, DNAJC22, TRIM59, INSIG1, LAMA2, SLC7A3, ELK3, RPS5, IPO5, DUSP5, WDR18, BLCAP, TRAF2, SPAG1, USF3, ZCCHC4, FAHD2A, FSD1L, ST3GAL4, HS6ST1, ADAT2, SLC22A12, MAP2K6, SGTA, AHNAK, GPX1, OGT, RORA, DNMBP, CALM1, APOL6, WDR74, BCL11B, ZDHHC16, ANKRD13B, AR, GBP6, PIK3CA, PCMTD2, RPS19, IFIT1B, TMEM59, THAP12, SOCS4, VTI1B, ARID5B, SMAD9, FXYD6, GAPDH, DCTN6, CCR9, RIPOR2

Column: cir-22-0040_supplementary_tables_s1-s7_suppst1-7.xlsx-Supplementary_Table_S3-Unnamed_47
Caption: Click here for additional data file
Genes (527): CHD2, RNF144B, EPCAM, STMN1, GRAMD2B, NDUFV2, TRPM6, JPH3, ASPHD2, DCK, MYBL2, ARAP2, CORO2B, BTG2, UQCR11, RNF144A, KANK2, BAHCC1, ICA1, MACIR, NRN1, CARD11, SERF1A, MFGE8, LYRM4, PRC1, ITGA5, ALDH1L2, TERF2IP, TNFSF8, PPM1B, LAMP2, TYRO3, LIN9, NRP2, GMPS, HLA-DOB, MPHOSPH6, XYLT1, CYP2E1, MRPL15, CTSB, ADORA2A, XPO6, PHYH, CCNY, PRRT1, LRP6, PPTC7, POLA1, RPS27, CMIP, MTREX, CDHR5, CBR3, CALHM2, DSCC1, MLYCD, EXOG, RMDN1, GSN, DNASE1L1, ZNF619, ADRB2, SNX9, FAS, IGFBP6, EIF2S1, LATS2, NAPSA, MTRF1L, TOX4, HK3, LAMB3, MSMO1, DGKG, ZNF662, MAML2, PPID, TMEM120A, ARFIP1, RGS17, AAGAB, MED14, BLZF1, ARID5B, SPRYD4, EBPL, IWS1, IL18RAP, HERC4, NMT1, DHX57, BCL2L12, STX3, PTPN1, ACTN1, GLRX5, CRIM1, ZNF277, GPR155, LCP1, RHBDD2, GMNN, PFN2, AMELY, SLC16A5, VCL, PGAM2, PTPRK, OLFML3, DHRS13, SLC35A4, ANO10, LTB4R, ITM2C, IRS2, MMP12, DOCK5, FPGT, H2AX, DUSP16, CEP97, CUEDC2, HOXA3, OAZ2, NCOA7, ACYP2, HS3ST2, CD44, PPM1H, TAMM41, PWWP2A, TRIP6, LURAP1L, ZSWIM7, ZNF473, NDUFB4, KIF22, UBE2F, PRKAA1, GPD2, NBEAL2, RFLNB, NUF2, LYN, GEN1, PDLIM5, MGLL, SEC22B, CNTRL, RAB32, ADA, FDPS, PRDX2, PATL2, SUCO, ALG11, AFG3L2, KIF5C, COL22A1, LRRC7, ALDH9A1, ZEB1, ILDR1, PYCARD, IFIT2, ZFP92, IFNAR2, AP4B1, PLEKHO1, CD72, PRDM1, PREP, SLFN13, ADGRG4, STK40, GNL2, FLI1, NOD1, SSBP2, PATJ, MRAP2, BHLHE40, GET3, PINX1, WBP1, CPA3, LRRTM4, CKS1B, TMED1, PCED1B, GIMAP6, PIK3R1, NAALADL1, TAOK3, PECAM1, ADAP1, FOXN3, IL1RN, SPPL3, TUBB4A, CRIP1, PAGE4, GCSH, TLR1, AGFG2, KIF3C, XRN1, GBP7, EIF3B, IL17RC, PRB1, ADGRE3, TNFRSF4, RAD23B, IKBKB, ELAPOR1, PSME1, KCTD12, KAZALD1, SYF2, CLDN12, PHACTR2, TNNI1, CLTA, CD48, BOLA1, KCNK13, LGALS9B, SPOCK2, DENND6B, GPR50, KRT9, DNAH17, SNRK, BIN1, PPP1R42, WASL, HACD1, GPSM2, TLE2, CAAP1, SYNE1, MYO1F, PHF20L1, RALA, IL12RB1, RPS12, HDAC11, SMIM11, HMGB3, POP4, SLC41A1, ABCA6, OAF, UBE2D3, TNPO2, SLCO2B1, DPYSL4, DHX34, CCDC62, C4orf17, ATP11A, MBD4, TENT4A, TMED2, NRG4, MNAT1, CD4, ORC6, KNL1, ISG20, PRKCA, TIMP2, AIM2, LIG1, TAF1A, HLA-B, SLC7A11, TRIM38, DDX27, BCL2L11, TIGD2, LRBA, NRG1, P2RY2, CLCA1, INPP4B, PITPNB, TRAFD1, FDFT1, HIP1, PSMB9, GABARAPL2, SNORC, UCK2, SLC12A9, LGALS2, AUP1, TFDP1, NEDD4L, PLXNB2, CASP7, TRMT10C, HMGCS1, FHIT, NXPH1, RETREG1, HADH, CARS1, MAP3K13, CASP1, KRTAP5-2, RNF115, ZNF169, PPP1R8, TOR2A, ERO1B, DVL2, MED7, UBFD1, EIF2AK2, PPP6C, HEATR9, TRPC1, RNF166, CACNA2D3, TTYH2, HVCN1, SUSD1, ITGB2, HMGB1, PARP10, CDK17, TCF3, GLS2, TRAF3, EME1, STX6, NSMAF, GPCPD1, SEC61G, RALGPS2, CUTA, SOCS1, ENO1, TMSB10, FGF13, TRIB2, STK10, PPP2R2A, CBX5, CLDN2, CKAP5, KRTAP4-6, HIF1A, ARL4A, NOCT, FZD7, FARP2, RCAN1, TES, RSPRY1, SPTBN1, DHRS7B, SLA2, FMNL3, PEBP1, H2BC5, ZNF609, PRDX6, PCNX2, EGR3, SH2B2, ARHGAP11A, ISYNA1, TWF1, SAP30, FCN3, ZSWIM1, EARS2, TBC1D24, OAS1, TFEB, ZNF22, DEPTOR, KIR2DL3, TCP11L2, DCLRE1B, POU2F1, PTGS2, COL1A2, AGRP, CCL3, NDRG1, CTSK, EFNB3, NDUFB9, SERPINF2, SMC2, MMP10, ABCC2, ZC3H12D, RAMP3, TEX264, FAM221B, DNAAF10, PANK1, GBP1, LCTL, RPL13, DENND3, NTF3, POU3F3, ST3GAL6, FAM47B, EIF3J, MGAT4A, PLA2G4A, MRPL18, EXO1, PHF8, RXRB, BPI, ANXA1, LRFN1, TXK, COTL1, HAAO, TNFRSF9, CASP4, AXL, BATF, MIGA2, SELENOP, SRGAP3, ARFGAP3, ABHD17A, NDUFA2, JAKMIP2, DIAPH1, MICAL3, RAD50, LILRA4, MYO15B, CDKN3, SMARCC1, F2R, AVPI1, MBD2, RAB43, CCR7, RCVRN, ABCF1, TXNIP, NEMP1, XBP1, SERINC3, CHMP5, CEBPB, DENND1B, YPEL3, MSX2, CALCA, ZNF706, SNAI3, PRAG1, GPR85, AEN, PPCS, IL6R, MRPL48, RPN1, HLA-DMB, SSBP3, ZNF710, LDB1, SPG11, AIMP1, CLCN7, LSP1, PPP2R5B, MT1X, PLAC8, OVCA2, SAMD4B, NSG2, NDUFAF3, QSOX1, CREG1, LGALS1, RELN, WDR97, GPRASP1, CLTB, KLC3, TRIAP1, PLD4, TSPAN32, EHD1, PLCD1, OXCT1, BCL6, MTURN, HACD2, KRT3, SERTAD1, KIF4A, TSPAN4, ATRNL1, NDUFA6, ARSB, NCAN, CYP1B1, PSMA2, SDF2L1, HPRT1, SERPINI1, RBM4B, FAM234B, RNASEH2C, EPS8, SWAP70, CDCA8, G0S2, DNAAF8

Column: cir-22-0040_supplementary_tables_s1-s7_suppst1-7.xlsx-Supplementary_Table_S3-Unnamed_48
Caption: Click here for additional data file
Genes (534): SERTAD1, ALS2CL, NID2, NCOA4, PRNP, ZNFX1, PTPN6, COX6A2, MPRIP, ATG13, VCL, KLK11, GIMAP7, NOL7, MYL4, PTPRM, NAA50, CEBPG, ANKS3, HFE, ZMYND11, TRIM37, CPEB4, KIF11, ABHD16A, SCAMP1, ZKSCAN1, CIDEC, NPC1, MAP7, PTGS1, CAMK1G, SPIC, NFIB, TSPOAP1, NDUFB7, EHD2, CSF1, MLLT6, NAGLU, RTCA, ZNF562, ABRAXAS2, TRAF3, DYNLT3, SEMA4C, GCNT1, NOP16, FAM89A, SRSF9, HLA-DMB, SMARCA2, TRIP6, ITGA4, IER5, TMEM120A, MAP3K9, RAD51, TECTB, SET, ZNF707, SAC3D1, HMGCR, TMOD2, C3AR1, PLEKHG6, CECR2, DLX1, WIPI2, DDX19A, PGLYRP2, PGBDF, YPEL5, AVPI1, AMN, MARCKSL1, THBS4, XBP1, ADCK5, PRPSAP2, PRKX, COX6B2, GPC1, SYT11, SREK1, EGR3, LSM2, ISG20, TSC22D1, SAPCD2, RTL6, FOXN3, MMD, ABCB4, DAPL1, CASP4, PGLYRP1, NABP1, RPE, SMYD3, ZNF443, PSMG1, FZD2, FGF4, EIF2S1, PYGM, MBP, CYP1A1, ITPRIPL1, DDX1, CCSER1, CRYL1, POLR2J, SYNJ2BP, TSNAX, SLC7A11, PGM3, PSMD13, SLC22A4, TRIM21, DOCK5, FAM120AOS, RPS14, PPP1R14C, DERL1, CDIP1, KRT72, IL27RA, FITM1, UCK2, PIM1, CRHR1, TNFRSF4, SEL1L, MYF6, LRRC57, GLDC, MPP1, ASPHD2, MSH2, LAMA4, NCOR2, ACO1, USP15, EFNA4, TMEM88, XPC, EHD3, ANXA5, PRKCH, GMEB2, IQCC, RBM6, ADD3, MICAL2, COL1A2, MTMR3, PFKFB2, EMB, NCKAP1, NEDD4L, LYST, E2F6, SGO1, ST8SIA1, ULK1, SMYD2, APC2, IFI27L2, MNT, DIDO1, GADD45A, NMNAT2, TNFSF10, ARHGAP4, UNC119, BTG3, C1orf21, RTP4, CAV1, ATF1, SNRPD1, ATP1A1, ALCAM, ABCA1, NLRP12, GBA1, PECR, EVL, SFMBT2, TAFA3, TSPAN32, RPN1, IL33R, GAB1, TMEM184B, PCBP3, RNF2, BPIFB6, ABCC5, AGL, RASGRP1, TTC13, PARP9, AEBP2, TP53INP1, RPS6KA3, RAPGEF1, RPL29, SLC4A1, ZC3H12C, RWDD3, NCR1, CTAG2, IL9R, EZR, MIX23, SLC25A34, HAVCR2, RAMP1, PARP8, ANGPTL1, KIF15, POGLUT2, TTN, DIP2C, SBDS, TSHR, LSP1, TANGO6, PRMT3, BTBD1, TMPRSS13, GNPAT, BRWD3, LRIG2, VAMP1, TMED8, PARP16, MS4A3, AHR, CP, TSC22D3, SELL, SFXN1, PCSK7, NCOA3, RGS6, COL4A1, SLC45A3, CD55, ARF5, SARAF, CD19, IKZF2, IER2, AGT, RORC, CNTRL, PUS3, POLR1A, RIGI, L1CAM, SLC11A2, DBT, KCTD12, LRSAM1, KEAP1, SCAF11, ANXA1, PSMD2, GLA, BRCA1, GTF3C6, CIROZ, CD86, DNMBP, ARHGEF4, MAPK8IP3, KLHDC2, RHOC, SH3KBP1, CD3D, GGH, GPR137B, ZCCHC24, PDE4A, MAP4K5, PIEZO1, SNF8, ATXN1L, RIN3, ADAMTS7, RTN4RL1, EPS8L1, DDX5, GAB3, PSME3IP1, RPP25L, FBLIM1, BORCS7, RHOB, CDC20B, OXLD1, PDZD8, ACTR1B, QRFPR, CNGB3, KLRD1, COG1, CYSLTR2, CCDC88A, LAG3, PGK1, CTLA4, TMEM97, CXCL10, RBBP8, TIPE1, POLK, MYADM, VSIG4, CASR, MOGS, ACTN1, KLC4, NNMT, MAN2A2, NECTIN2, PTPRG, ACADM, FRMD4A, CYTH2, ALAS1, HMGB3, GBP7, MKNK2, MLKL, ELL3, MEX3C, LTB, IFTAP, CXCR5, ICA1, RASSF4, MTDH, SAMHD1, CCND2, SYT4, FREY1, HSD11B1, CTRL, APBB3, USP24, SFRP2, ATP6V1C1, RAD51C, VCAM1, TECPR1, MLPH, ABCC2, SNCA, TIMM44, LDLRAP1, FMNL2, GNG2, CFH, TRA2A, PSPC1, H1-8, ELMO2, KIDINS220, CDIPT, CMC2, TECTA, REPS1, GAPVD1, ATP2B1, RNASET2, PTGIR, CARM1, NEDD8, H3C10, YAP1, PSMD12, TRIP10, PRAMEF10, RAN, GGT5, CEP70, PLAC8, MRPS18B, CXCR3, PPP3CA, DESI2, SLC2A9, ARSB, INPP5K, MBOAT1, ECT2, ZPR1, BTAF1, HSPA4, LTBP3, FAM177A1, METTL1, PTPRJ, OASL, KRT20, ARHGAP19, THBD, CCL5, SCAPER, ATP5MF, KRT86, TTLL12, CYRIA, GLCCI1, MYLIP, VN1R5, NT5E, GPR21, HCFC1, SLC25A27, STK11IP, ALOX15, MCCC2, SIVA1, DPH3, AFG2B, CSRP1, RAB11FIP4, KCNAB2, PBDC1, FKBP11, CASP1, FBXO7, SPATS2L, ICAM5, SETD6, ZNF436, SCGB2A1, SF3A1, GPR108, KCTD2, METAP2, RARA, HEXB, STX2, CENPH, DAGLB, PPP2R2B, PIN4, CIB2, CA13, IFNG, ATP11A, WWP1, LRRC20, CBX7, ATP6V1G1, PDK1, FOXA1, RPL14, CBX5, PFDN2, SYK, SLIT2, RSL1D1, DNAJC13, TOP2B, H2BC14, FCER1A, CYSLTR1, JAML, SLC13A3, SEMA4A, DDAH2, LIMA1, FAM227B, IL10, STX18, DBNL, EIF2B2, BCL6, RPL18, SLCO5A1, PARP1, YBX3, FXR1, BATF2, CLSPN, CDH17, CTNND2, AP3S1, HEXA, AMPD3, FAAH, XKR5, VPS28, UBE4B, CHP2, HAGH, MOCS2, SYT6, TLCD2, CYP24A1, TCP11L2, MGLL, PRF1, CHI3L1, CHMP7, GABARAPL1, USP8, PIK3C2A, MAPRE2, SKI, COX17, TCP1, COX6B1, IL24, DTX4, PSTPIP2, WDR49, FIS1, GINS2, B4GALT1, COL6A1, GNS, TBC1D32, DCPS, FPR1, AKR1A1, RPL36A

Column: cir-22-0040_supplementary_tables_s1-s7_suppst1-7.xlsx-Supplementary_Table_S3-Unnamed_49
Caption: Click here for additional data file
Genes (523): KIAA0513, FCGR2B, PDCD6, PPIF, DYNLT3, PCM1, CCL5, FLNB, RPL7L1, MRPL36, SLC18A2, DIAPH1, SH3GL1, PSMG1, TBATA, SELENOP, CEP63, XIAP, CRYM, IGF1, KLF7, CROT, UBN1, ZDHHC23, BOLA1, DRC9, ID2, VSIR, TRAF2, MARVELD1, UBA7, CAPNS2, GALT, KLC1, FGF8, COL25A1, HCLS1, C2orf68, PIP4K2A, SLC16A7, TRPM6, RGS12, BCL6, MRPS6, RHBDD2, LRPAP1, DLD, TTF2, POLG2, SLC11A1, GLRX3, RPL32, SPCS3, NCMAP, SH3BGRL3, TUBA1A, LDHA, WLS, ST8SIA6, CISD1, RPA3, SSC5D, STAMBP, NBEA, LGALS2, TXNIP, PRTN3, CLP1, PRSS12, SYK, SIGMAR1, TNIP3, PCLAF, TAP1, PIMREG, TMEM97, ARHGAP11A, TCEAL9, NAP1L5, RGS6, IGFBP7, CNTLN, PLD4, PPP1R12C, GBP4, PABPC4, RCN1, GPR4, IL18R1, ATP6V1D, SLCO1C1, NOL11, MIER2, LXN, SERPINI1, HHIPL1, TERF2IP, RAMP1, PARVB, STING1, C3orf52, CHN1, LTA, MCM5, MTMR14, EBPL, PLSCR1, RAB1B, DCTPP1, TPST1, DTYMK, ECHS1, ETS2, LMAN1, TUBGCP5, ENTPD4, LCE2B, ACOXL, RUFY3, CRYL1, ADAMTSL2, NRP2, TNIP2, TESPA1, RLIG1, MXD4, DGKD, TBC1D8, PCED1B, MTF1, TMEM100, SOCS3, PPP2R5A, DAPK3, LTB, NOP10, SEC61B, DTX4, TMEM219, RPL27A, RPE, SAPCD1, TMEM120A, TCP10L, NEURL4, MYRFL, A2M, GRPEL1, EPHB2, PGM2L1, NUMB, ANXA11, NKG7, PELO, GPR35, TRMT112, FBXL5, DUSP2, CD6, ALCAM, CHADL, KLRC1, LRRC8C, HSD17B2, DONSON, EPHB6, CD22, MTMR1, NME1, CALCOCO1, PCBP2, LAT2, JMJD8, SPATA3, RPUSD3, XCL1, P2RX4, WDR11, FAS, SLC35E3, PPFIA4, PHLDB1, DGLUCY, C3orf38, CDKN2AIP, TAP2, HMCES, TCF19, GNPTAB, HCCS, KRT72, UMPS, POU2AF1, PXK, ZNF708, YPEL2, ADPRM, RAF1, RGS11, TNFSF10, ELP1, NEB, CAPRIN1, ASNSD1, PLEKHA1, GLO1, SMARCD2, TLK1, RACGAP1, ZSWIM1, S100A4, TRIP12, GZMA, DBH, GID4, PDSS1, AHNAK, TMEM120B, GPR179, AMZ1, SART3, TBX2, EPSTI1, CCND2, HDAC5, MACROH2A1, SLC7A6, FAM217B, SHFL, OPTN, CLYBL, TNFAIP2, RRAD, CMTR1, DDX49, RGS1, GOT1, CLEC3B, IFT56, CDCA8, DSEL, HAX1, NEK2, LGALS3BP, BIK, PWP1, LY6G6D, IFNAR2, SNX9, CALM1, SHB, LRP8, UBE2U, FLNA, RNASEH2A, SOAT2, CLPX, PTPN2, IL3RA, SIDT2, KCNK13, FAM91A1, CALD1, SLC22A17, PPFIBP2, DENND4C, SLC4A1, C17orf75, RORA, CAVIN1, ADGRL1, MACO1, ZIC3, TACC1, INPP5D, PCBP1, VEGFC, METTL2B, HAUS2, RPL14, SLC37A1, PSMA7, DHRS11, LBH, CCND3, ICOS, HACD1, CCR5, ANXA6, IDI1, ABCD4, RPGR, CDR2, PELI1, RAD1, CAD, NAGPA, ASF1B, GPR18, SLC17A9, C1orf105, CCDC59, ARSB, MPP2, EPAS1, C5orf34, USP38, ZFAND6, RMP64, PTPN13, GCLC, PFN2, RRP9, DHRS9, DDR1, PLP2, NREP, PRKCD, CNN3, PPP2R2A, ANXA4, GARIN1A, TSPAN9, PRKAR1B, BIRC5, FKBPL, MYO1F, SELPLG, SCML4, RHOH, MEOX1, TBX21, LAP3, RIGI, NAA60, XAF1, LDLRAD3, DNASE1L1, CAPN2, GNL3, VAMP4, CCL4, LRATD2, THBS4, DSG2, ZNF384, NHP2, CAPG, TUT4, TNFAIP3, LPIN1, SLC12A7, STMN1, TNMD, TTC7B, LIN28B, ARHGAP39, BTBD10, GAR1, KNL1, TNFRSF14, SCOC, ZNF76, IL23A, TDP1, NACC2, ABCG1, ANXA13, SMAD1, DCX, MYCBP, LRRC47, PI4K2B, NSD3, GCNT1, TMEM160, CD38, BCL2L2, RRP1B, UBQLN2, AMZ2, CBFA2T2, CDC42EP3, WDHD1, BTAF1, FCSK, SNX6, SH3PXD2A, BSDC1, EML1, CALM3, SLC15A1, TOP1MT, MRPL3, SCCPDH, ZNF514, MX1, ETNK1, SESN3, SMPDL3A, DCUN1D4, PTCH1, SV2B, CD160, FUCA1, BHLHE40, SLC52A2, GADD45A, SETD1A, TRIM37, SPATA2, VPS72, KLF9, GNG4, RBBP7, KCNJ8, RNF149, UBR1, HNRNPLL, SRM, JUN, SKIL, ZNF800, DORIP1, SIAE, TMPRSS5, SERPINB7, KICS2, PTGR1, RPS2, POU6F1, DDX24, MSRB2, SHANK3, RNF128, EPB41L2, DMAC2L, MFNG, TM9SF3, GDPD2, RHOA, HLA-DMA, C12orf43, CD244, PRMT3, BEND6, YWHAQ, STIP1, DEFA6, DIPK1B, PALM2AKAP2, PDCD4, RUNX2, DNAH8, SUV39H1, ABRAXAS2, SEMA4C, FDPS, TMSB10, ATXN1, CCM2, ARV1, PLA1A, RFC3, USP45, RFTN1, ESD, LIG1, NOP16, TP53I11, TST, PARP11, CA2, ADK, CD4, PTTG1IP, SRXN1, TREM1, UBE2N, CHCHD7, CLDN16, ECT2, DAP, AIM2, SELENOK, ASPM, NUP155, ABCC5, TRAF1, SARAF, IFT74, ELAPOR1, SNX15, CD14, ZNHIT3, KPNA2, ATP5PO, LMTK1, USP18, CCRL2, FHL1, DRG1, CPXM2, CHRNA6, SERTAD2, RPL7, CD300LB, CCNF, AURKA, ECI2, CBR3, TBC1D4, ABTB2, TPCN2, CXCL2, PPM1L, BHMT, KRT25, EIF2A, LARP1, LCP2, DAPK1, RPL34

Column: cir-22-0040_supplementary_tables_s1-s7_suppst1-7.xlsx-Supplementary_Table_S3-Unnamed_50
Caption: Click here for additional data file
Genes (519): ACOT7, AK3, HDAC5, CENPC, NCBP1, CDR2, LY6G5B, NUTF2, STK26, HSD3B1, IL6, ATP2A3, PDE11A, RPS17, TMEM130, ARHGAP1, CA12, WDR31, MOGS, TBX6, DYNC2LI1, AIMP2, NUDCD1, MCM6, CD58, ABCC6, EOMES, NAT1, LDB2, FOXO1, TRAF2, IREB2, TEAD4, CD14, RBBP4, INF2, SGSM3, NECAP1, UBASH3A, EIF4EBP1, SLC1A1, C1R, IFT27, IDI1, MICALL1, AMIGO1, CIITA, XPNPEP1, CD200, FANCA, MBOAT1, ZNF593, TOM1, ACOD1, GNG12, IRF5, SMG5, C5orf22, ARHGEF7, SLC20A2, SYT7, DNAJC6, BMF, TMEFF1, CDC14C, CCRL2, MCM2, FKTN, HLA-B, MX2, KIR2DS4, LPIN1, MFHAS1, MFAP1, ANKRD46, ST8SIA4, HEATR9, CCL28, PCYT2, SWI5, GTF2H3, CSNK1G3, NASP, JARID2, ABTB3, SLC27A3, TCEAL2, EDC4, EPN1, GADD45B, TFDP1, TMEM140, CCDC86, RTN4R, TRIM23, CHADL, TBC1D14, IL13RA1, PHIP, RHEBL1, CLIC3, SLC36A1, PSME2, GTF2I, ZNF148, UBALD2, VAMP1, TBC1D22A, RFC5, UBR5, MZF1, ADISSP, BBS9, FBRSL1, ALPP, ORC6, F9, CMTM7, GPR18, MAPRE2, ZNF862, GREM2, EXOSC9, GRB10, RWDD4, PODN, STAT4, DCC, POU2F3, CAPN2, SPATA18, MKI67, STAT2, ANXA1, CTNND1, CLBA1, TFPT, NR1D2, RRAD, CNOT12, MSRA, ARF6, KCNN4, ENO1, GPR12, VAC14, DPP4, FAM78A, RIPPLY1, STXBP4, GMPPB, MEIOB, AKTIP, FEM1B, JPT1, SYT1, HCST, HSPA9, DDX60, CPNE7, CXCR4, ARHGEF39, GALNT2, MYO1F, PMEPA1, GPR20, HLA-DQA1, GSTO1, EGR1, AKIP1, USP6NL, GPR34, DNAJC11, PPP1R13L, COPS6, PDCD2, MIMS2, MXD3, TMEM71, PIP5KL1, PTPMT1, NDRG1, CTR9, PRPS2, CHORDC1, COG5, RBX1, SORL1, SLC30A9, JDP2, NKX6-3, RTF1, FCGBP, PRCP, ESM1, UQCRC1, LSM1, EPHB3, FAM9C, NXT2, GALM, RAPGEF2, BTK, CREBL2, APBA2, KIAA0040, ARHGAP10, FAM177A1, EIF1AX, IGFBP5, ZNF134, VIPR1, KCNK13, CD83, ADPRH, KIF22, MFF, SENP8, FDFT1, CYLC2, NSG2, ITPKB, LAYN, ALDH6A1, LIG4, GRIK5, HCFC1R1, GFI1, CDV3, SULT1B1, TRAM1, BPIFA2, SPOP, GGT5, CDC25C, ZBTB41, MAD2L1, LGSN, PSMB9, TRMT2A, MTCL3, C10orf53, TOP1MT, UBQLN1, ZFP62, SDHB, ABI3, ANKRD10, CNPPD1, IQGAP2, TRAF5, GSDMD, WDR97, CHCHD1, EMC9, IL10, DIS3, NIPA2, USP19, MLEC, TMEM131, LDAH, VOPP1, ATP8B4, SIRPA, TRAF3IP2, RAB33A, PQBP1, PRKCH, PPIP5K1, TFAM, ARHGEF28, SEC22C, SREBF1, ABCB4, ZEB2, GTF2A1L, DPYD, TANGO6, RUVBL1, GAB3, ANKS1A, LMO2, STX5, PDLIM4, VMP1, ETS1, PDP1, GSDME, ETF1, PVRIG, GBP4, PRKCD, TMTC4, NLRC5, IL22, TMPRSS3, ING3, CENPM, ZFP1, MRNIP, GPBP1, CENPE, PARPBP, RPS12, RAB33B, FAM171A1, CD19, RALA, ZFP91, DPCD, ECE1, ADGRA3, GIMAP1, ECM1, FRZB, CNTN1, EVL, CTSH, UBE2D1, PRKAR2B, DGKA, SHFL, CCL4, STMN1, CA6, ABCC5, KRTAP3-3, NDUFAF5, ZDHHC23, BCL2L11, PDE8A, PAFAH1B1, C12orf75, CLEC11A, IMMP2L, CTSE, B4GALT1, SYNDIG1, FRMPD3, TPMT, DUSP1, FAM163A, NELFA, LDAF1, SLC25A38, THRAP3, KCTD12, SLC33A2, ERCC6L, SPOCK2, MPO, TACC3, C16orf78, FHIP1A, PLP2, SP6, GIMAP8, ABCB10, MEF2A, THAP7, KDM2B, ISG15, PLSCR4, FRAT2, FAM174B, HNRNPH1, CLEC4E, SOX13, ANGPTL2, WARS1, RBM17, RNH1, MYH9, PPP3CC, CALHM6, CNOT1, RPUSD1, NFIL3, KIFBP, METTL9, ZNF700, SUPT4H1, QSER1, AGFG1, DDX5, ATG4D, SKIC2, AGBL3, RPL19, PALMD, KCNT1, BTF3L4, CAPN11, UNC119B, TSPAN14, CCNF, ZC3H12C, PTBP3, NCOA6, ING4, TEX38, TCF7, AMPD3, FAM117A, C1QTNF9, TNFAIP8, ECI1, PLIN2, IKZF3, TM7SF3, SLC22A17, DUSP22, BCL2A1, PHF21A, NCK2, MMGT1, STK40, PDCD1, TRIML1, HEATR5B, TBC1D4, TBK1, WASHC4, FANCM, CPNE6, VSIR, PRF1, FMO3, TNPO1, CARD6, IL12B, VAMP3, POGK, CBX5, SREBF2, AMOT, COQ10A, ARFGEF1, UBE2H, KCNE5, TTC14, FEN1, TTR, RPS23, KLRG2, FLRT3, H2AX, SRRM2, HSPA5, TGM3, EHD1, DAB2IP, SEMA4F, DDX4, XCR1, TIPE1, TMEM164, NUCB2, CCR5, ZSCAN16, HADH, NDFIP1, SLA2, TFDP2, PIK3R5, NR4A3, COTL1, ALDH5A1, UQCRB, SST, SLC2A6, RECK, CMKLR1, SNAP23, CD86, HINFP, SNRPF, H3-4, ARHGAP39, SH3BP5, CDK14, CD80, PDE7B, KLF7, TNFRSF18, KIF20A, TNFSF14, LCLAT1, CTDSP2, PKD1, KCNJ8, TBATA, CRIP1, RNF13, PTK2B, RCHY1, PRPF31, HRAS, PTP4A1, CYS1, TRIM56, THBS1, MAPK3, CDC42EP3, PARP16, RPL7A, MX1, PSMB2, SESN3, NSA2, HBEGF, RCN1, RPS6KA5, SAR1B, RPS27, SNTB2, TMEM256, DYNC1I2

Column: cir-22-0040_supplementary_tables_s1-s7_suppst1-7.xlsx-Supplementary_Table_S3-Unnamed_51
Caption: Click here for additional data file
Genes (533): B3GALT5, EMB, SLC2A4RG, AHNAK, IL6ST, TAF4B, NDUFV1, CACNA2D4, MYO1F, PRKX, KLKB1, SLC16A3, TMEM35A, TERF2, RPL10A, FAU, PHOX2B, WDR31, SYAP1, DSTN, GPR12, PLBD1, SLC22A7, CDC23, BMP8A, VPS9D1, BATF, SCARA3, AFP, CHTOP, PFKM, LAIR1, HIF1A, GJA4, S100PBP, ARHGAP26, TNFSF14, RPS20, GOLGA4, SLC11A2, PTPN9, VPS18, CHIC1, TRIP10, SLC71A1, UPP1, GTF2H2, ZFP91, MTHFR, GP5, YPEL5, TLE3, ZFYVE27, GSN, MLLT1, RDX, CD96, REL, NKD1, XYLT2, ATP5PO, RORC, UAP1, ERLIN1, DHRS13, EGR1, PROX1, SFXN1, CCPG1, ANKRD11, LGALS2, PDLIM1, GALNT3, TFAM, WDR75, ADAM8, RDH12, XCL1, C12orf57, FGGY, EIF2AK2, DCAF12, BHLHE40, TRIM25, VAMP3, DNTT, STK40, MTIF2, ANP32A, PRSS50, PAK1, BCL2A1, ZNF597, FES, ABCF2, PLA2G2F, PRRC1, PTMA, IFIT3, STIM1, KCTD11, LYAR, RGMB, DYNLL1, SLCO5A1, MOB1B, FOXM1, URAD, CA2, LMAN2, USE1, RNF114, MSMO1, FBN2, PTPN13, MYC, PHF10, GZMB, PCK2, TAP1, STAT3, RIOX1, MATN2, CHCHD10, STRN4, ACTB, ITPR1, AJM1, PALD1, ITPRIPL2, KDM2B, MSH6, BYSL, IRF3, NFKBID, UBTD1, DUSP7, ZNF467, H1-7, PAIP2, SMC6, RNASEL, JAML, LARP1, GOLGA7, RPS6KA3, TACC3, CSGALNACT2, FAM107B, DNAJC13, ORC6, DRAM2, CXCL3, GYS1, GTF2IRD1, INHBB, SRGAP3, NEK7, NDUFA12, TCEA3, LYZL6, TASP1, LDLRAP1, HIPK2, MAP3K8, FLT1, C10orf53, TNS2, RAB38, ADRA2A, CYP2S1, TNRC18, E2F2, KIT, PHPT1, OGT, AK4, RPL19, AVPI1, TMEM245, TRIM26, PLAC8, TMEM184C, DRD2, SLC12A1, PDE4B, OSGEP, RAE1, SMAD7, SPC25, ATP6V0E2, TSC2, LRPPRC, UBE2D2, KCTD21, EIF4A2, PMP22, SRSF7, RASGEF1C, PADI1, MPST, BTLA, LRRC59, MT2A, DBI, CYTH1, OSBPL5, FCGRT, IRF8, LRRC75B, SLAMF1, EMP1, TSPAN18, CCM2L, NUP205, ZNF449, TMEM50B, GRIA3, NDUFA6, TUBG1, H1-1, ZNF565, MYOF, SLC25A39, MCM7, CIITA, VPS37A, HEXA, HHEX, GINS2, BLOC1S5, CREB3L2, DHX34, ABHD14A, CYTH4, PIGB, CD302, CRYBB2, STAU2, CAPRIN1, KLF3, SCRN3, DCBLD2, MYCL, OR10A4, SCAMP3, GLTP, KDSR, RRP36, UBA6, SOX8, SIK1, STAT4, PHF6, IL15, PCDHB4, PTGER2, XPC, SPATA13, DNAJC6, FEM1C, C1orf174, PLXNB3, LDLRAD3, TMCO1, PRUNE2, ALG9, ARHGAP4, PUM1, SH3YL1, MTFR1L, KLC2, ARF4, AFTPH, MET, GPX3, FHIP1A, ZDHHC5, RFC1, EIF5, LXN, DDX60, GLT8D1, EPCAM, PIAS1, ISCA2, ETFDH, CCR2, DAZAP2, TGFB1, C1GALT1, P2RX7, MIA2, CA13, TGFBR3, OAS3, RUNX3, POPDC3, ANAPC10, C12orf75, ADRB2, BKGD, PDLIM2, MCEMP1, IDH2, ADGRG3, PARP16, NDFIP1, TERF1, LRATD1, TNFRSF21, FCHO1, NETO2, SLFN13, CDC25B, CDC20, MAP3K4, BIN1, LSM14B, B3GALT6, BATF3, TLR7, DPYSL5, CKLF, LAPTM5, FJX1, ARHGEF12, CD44, TAL1, ZDHHC6, HOMER1, DGKZ, CBLN2, SPINK7, MYH3, ZNF548, CLDND1, CCN2, NEU4, ABHD3, ACO2, CIP2A, SYTL3, PDIA5, BRCA1, FILIP1L, RPN2, ATP5PD, CPM, HIVEP3, B4GALT1, TBCE, CD38, SIKE1, CLEC2B, CLNS1A, CD5, XRCC5, CXCR2, IKZF2, DDB2, TTN, CDC42EP1, CD244, OR51B4, CTSD, TFPI, DBP, NDUFAB1, IL10, MARCKSL1, PLA2G12A, SULT1B1, SCCPDH, AARSD1, SESN1, NAAA, RYR3, LANCL2, PTPRR, CLEC4A, CSMD2, VAMP4, ITGB1, CEP43, UBA7, MARK2, BACH2, RSPH3, CSNK2A2, GPN1, UQCRC2, CD48, IMP4, RINL, TRIM13, TMEM25, TACC2, ACVR2A, KDM7A, VGLL4, CAPG, ANGPTL1, SURF4, ATF7, BMF, N4BP2, CBLC, ATXN1, CDC27, SEPHS2, RPS24, PELI1, KLF6, SLC4A11, GALNT13, TMEM72, RPL38, LRG1, EZH2, ANXA1, APP, BAZ2A, NCF1, APBB1, HID1, CCND3, ELOVL5, NDUFB9, CCR6, CYRIA, SLCO6A1, POU6F1, EPS8L1, ZC2HC1B, RCVRN, KLRD1, XDH, KAT7, CCT4, TOMM40, TRPS1, TBX6, SHMT1, APOBEC3G, ZDHHC14, SLC4A7, IL12A, EIF2B2, KRT81, CRTC3, UQCR10, SDCCAG8, CCL5, FCGR2B, TNIP2, UBE2R2, CD6, KLF16, IFIT1B, HIGD1C, CENPA, CNPY2, RFC5, SEC14L5, KCNJ8, ZDHHC18, TFCP2L1, NANS, DPP7, WDR83OS, ID2, CD55, ABCB7, MX2, EFHC1, POLR2L, TBX1, SLC66A2, S100A8, SLC26A11, PSMD8, SMC4, CD4, SNED1, RASA1, PHLDA2, GEMIN8, ARHGAP39, FAM120B, B3GALNT1, CARD6, CCNA2, AGTR1, TADA1, METAP2, RAB12, C10orf88, IL4, PGGHG, ZFYVE28, NUP50, COQ7, REXO2, KIF12, TBC1D4, FPR2, HNRNPLL, ESYT2, USP14, MSTO1, SAXO1, SQSTM1, TRHR, ANXA5, COX6A2, CTBP2, RSL24D1, SYPL2, OXSR1, CKS2, RTL10, HLA-A, CHAF1A, DYRK2, CSF2RB, UBE2L6, SYS1, TSPAN32, GLRX, CCT6A, TRIM55, PEDS1
